Source: Rummagene, which extracts columns of genes from supplementary tables. Genes are given as human symbols even where the study used another organism, and not in the table's order.

Genes (1959): H2AC11, THRB, SCG2, KCNMB4, CLN5, F2R, FOXN4, PLCH1, MMRN2, RHOH, UTRN, VWA8, TJP3, TNS3, RHOU, APOBEC3G, DIRAS3, GADD45A, RASGRP1, ZNF485, PPP1R3C, EPM2AIP1, TRANK1, HOXD3, RUNX2, SESN2, GIMAP4, SPMIP3, DISC1, IL21R, CHAD, KRT222, FSIP2, H3C6, MDGA2, MOXD1, COCH, MFGE8, APOE, PPM1L, CYB5A, SNAI2, TRHDE, TMEM126B, KLHL5, EHD2, CD24, NMNAT2, KLF5, VGF, RNF103-CHMP3, DNAJC18, EPHA5, PP2D1, H2BC12, LCN15, BCAN, MBP, RALGPS2, TRPA1, SUCNR1, FAT3, TSC22D1, TCF7L1, PRDM8, ERVMER34-1, SLC13A3, TM4SF1, HHIP, SBK2, HNF4G, PLP1, FOLR1, H2BC17, MRPS31, C16orf89, RANBP3L, FOXC1, ITGA11, DSC2, KLLN, FREM2, GASK1A, LRRTM1, EPS8L2, IRX5, SORL1, SPIB, DLG3, RGS2, NLGN4Y, OLFM3, CLIP3, NEDD9, ACOT12, SYT10, PIBF1, GTF2B, TAF11L12, PAX2, KYAT3, MZT1, ACSF2, GLT1D1, TRIM22, CALD1, PRRX1, HIF1A, MAOA, REELD1, TMEM37, ABCD3, SHISA3, EHHADH, ABCC6, RAB3IP, RDH5, MED4, RASL10A, TMEM266, TNC, PRTFDC1, EPDR1, CDH6, C21orf58, ABCG1, MARCHF4, GAD1, TNFSF10, HTATIP2, KCNA7, IFIH1, SLC2A10, CNTN1, ZNF681, DSPP, NTRK3, LZTS1, CCN2, FRMD6, CCDC33, IL7, MYLK4, GRB14, CRYAB, TMTC2, QRFPR, RASSF9, RFPL4A, USP51, FABP9, CGREF1, PPL, LMNB1, SRPX2, CLDN6, EDIL3, CACNG6, GUCY1A2, SCN2A, KCNE1, ESPN, LIX1, EGLN3, GRIN2D, ZSCAN10, ADAMTS9, PSD3, XCR1, KRT28, CNKSR1, RTP4, KDM5B, SELENBP1, F2RL2, FAAH2, PPM1K, APOLD1, ZNF630, FBLIM1, SAXO3, CCR1, DIPK2A, CCDC85A, CDCA7L, SP140L, HAND2, L1TD1, LMOD1, TRIM9, CACNA1C, VANGL2, FRAT1, FLG, LNX1, ZNF614, SLC7A2, MGST2, GBP3, PIK3CG, GPHA2, PDZRN4, SEZ6, CALCB, JPH4, PROB1, JPH1, OR10AD1, SCRG1, CHAC1, ZNF462, ADD3, ARPP21, DACT1, ZFP69, MISP, GPD2, LRTOMT, FRAS1, APH1B, STYK1, HLA-B, SPARCL1, DISP2, ZNF532, IRX6, DYNC1I1, CEACAM1, HMGA2, KLHDC7A, DACH1, NECTIN4, RARB, HFM1, PAX9, RIN2, CLDN17, DISP1, COL1A2, MX1, GCNT1, ATF3, ADGRE1, DEPDC7, ERRFI1, DLX6, APLF, ASIC4, JMJD1C, ALG10B, COLEC12, NR5A2, OLFML1, HMCN1, UBE2L6, ELMOD1, PCTP, HYCC1, SYN3, ASS1, GOLGA8S, FBN3, PCDH11X, TRIM64B, MCAM, NUPR1, SPARC, GAL3ST1, ACTG2, APOL3, CHRDL1, SCN11A, ZSCAN30, PARP9, FBXO39, DLG1, LGALS3BP, CRB1, GBE1, NRAS, ZNF660, PAN3, SOWAHB, LMO4, ZDHHC2, COL26A1, CXCR4, TLE4, HMGN5, TDRD1, XKR5, MKRN3, ANO5, GIPC3, HMGB2, RASGRF2, GABRA4, FAM229B, P2RY1, INHBC, SAXO6, PADI2, CLEC14A, NGFR, MYMX, SLC38A11, GABRP, RBP2, ITGA5, SPRED3, GABRB2, PDLIM3, RNASEL, B3GALT1, FIBIN, PLAAT4, APC2, PRCD, ST3GAL6, VWA2, MDGA1, MAGEF1, COL25A1, C1S, BACH2, GPR161, GRIN1, RND1, RTL9, NTSR1, MEST, ATRNL1, CXCR2, CLTRN, SYT15B, TMT1A, FGG, KLHL32, COLEC11, RNF43, SNCA, L3MBTL4, RBM43, RERGL, ARL4C, MBNL3, CYP4F11, DSC1, DNAI3, ACOX2, ITGA2, ZFP82, SERTM1, CDKN1A, DNAH6, LRGUK, ELAPOR1, SSPN, SLC27A6, IFITM3, GRM1, SOX5, NIPAL1, CCDC144A, TP53INP1, FZD7, CNTN6, IL15, MYO5C, PLAG1, TRIM71, RADX, LPAR6, SERPINI1, CAV1, SPAG17, NPY1R, ENKUR, H1-3, SEMA3A, MME, SAA1, LRRC49, PHTF1, RBM24, C1orf21, HAPLN1, COLGALT2, RBP1, NBEA, GPALPP1, CPA2, H3C8, IGSF1, RASGEF1B, AKAP6, HDAC9, DSG3, FES, MEGF6, POF1B, CTTNBP2, CA2, PCDH15, SLC9D1, PLEKHH2, TCIM, SLC24A2, XIRP2, PTPRO, LRRN2, SH2D4A, PRMT6, BFSP1, EYA4, GDNF, BCAS1, FBXO48, CBX5, BMP15, SNX7, BCAS3, AQP7, ZNF141, MMRN1, TRIM43, MNAT1, APOL6, CYGB, ZNF835, RIC3, KCNS1, NETO1, STARD13, P2RX3, COL2A1, ZNF625, ARHGAP30, N4BP2L1, KCTD16, SHOX2, C2orf15, ZSWIM2, PPP1R1C, GVQW3, LDB3, CASP5, ELAVL2, ITM2A, NYAP1, CPQ, GRIP2, QPRT, FRY, HGD, ALX1, ERVV-2, SMIM10L2A, LAMA4, NELL1, SHISA7, VEPH1, DHRS12, TBC1D8B, TNIP3, CAPS2, DTX3, FERMT2, C1orf198, RPL3L, GIP, FCHO1, LOXL4, PDGFB, SMARCA2, NELL2, RPA4, C1orf54, JUP, FMN1, IZUMO3, TRIM56, FUT1, COL9A3, CCDC194, ZNF701, ARHGAP28, TLR4, ADAM19, SP100, PDE11A, NRXN1, MYOF, CDH11, SLC7A1, SPATA17, ZNF714, NRP1, BTN3A3, CNTN4, ENOX1, ETV1, RFC3, SAA2, KCNN3, ZNF326, DRC1, SHC3, IL12RB1, DACT3, SCN3A, RPS6KA6, PLOD2, IGDCC3, FAM167B, CASP1, HOXD8, TSKS, CDH7, LRP1B, BEX1, ZNF439, DLX5, KRABD2, CP, TRPM2, POSTN, PDE3A, TMTC1, TCN2, TRAM1L1, CASZ1, SSTR2, BCL6, EBF2, SGK1, HOXD9, HYAL1, A1CF, TUBB2B, TWIST1, HGF, RUNX1, KCND2, DOCK10, SAP18, CDK6, HRH3, TMEM108, KCNMA1, BST2, EYA1, CACNA1G, ELOVL2, FOXP3, COBLL1, LAMA2, MYH15, RBM47, TBX18, NKX3-2, TAC3, FZD2, ZNF138, RGS4, RGL1, STRA6, ABCA6, LATS2, STC2, INPP5D, ZNF738, RIOX1, STX3, KBTBD6, UNC5C, CIMAP3, NOVA2, NPAS4, ANTXR2, FAM120B, INSIG2, PLAC1, DNAH11, H2BC6, RGS21, TNIK, SVIL, RWDD3, GRIK2, C1orf226, PTGER2, EPAS1, FNDC5, KHDRBS2, RNF144B, SH2D3C, HOXD4, SLC44A1, WDR25, LRRC8B, ARGLU1, ZIC2, SLC7A3, NES, TMEM47, NTRK1, IMPG2, METTL24, VCAN, CAPG, H1-2, ADAM12, FANK1, BMPER, UFM1, ALDH1A2, SAMD10, VAV3, MARK1, CACNA1A, AMOT, XKR7, GABRA1, ALDH3A1, ZNF883, TFPI2, ZNF528, TRIM6, IRF9, ATP11B, SOCS3, DDAH1, YPEL4, SLC5A12, ANXA9, USP44, FGF5, DIS3, MAGEA11, ELAVL3, ULK1, HOGA1, CCNA1, VPS36, STAT1, KLK14, DPYSL5, SIX4, CER1, KYNU, BLACAT1, GNA14, ELF3, ARMCX2, MEF2C, ABCA5, TENM3, PREX2, ALPG, CRIM1, GNPNAT1, PHLDA1, PCM1, FRZB, DMD, CDH19, OSTN, STXBP5L, UBQLNL, TSPYL4, MAB21L2, SLC25A24, ADGRG1, KHDC1, RTBDN, TUG1, UGGT2, ADAMTS20, LBX1, HOXB8, GPR68, SPOCK2, ITGA4, GPR85, NLGN4X, RSPO2, PAIP2B, MAGED2, SCIN, CNTNAP3B, CCDC160, BOC, ALX4, LRRC55, PRTG, RUFY4, UNC13D, NRK, COL1A1, H3C7, LOX, RNF180, ETS1, TEX11, STEAP2, SP9, DDIT4, SCN1A, RASGRP2, NUDT12, PMP2, RYR1, CPZ, FAM163A, MAP1LC3A, MYO3B, FGD2, BORA, COL6A6, POTEC, SLC6A20, KCTD14, DHRS3, THSD7B, MAPK10, HS3ST5, PHOX2B, ZFR2, ZNF385D, ZNF273, NUDT15, RNF128, SLITRK6, NLRP4, CSGALNACT1, SIKE1, VAV1, GALNT6, NUFIP1, TAGLN, EPB41L3, PBX1, DPYS, MIOX, ARMCX4, TMEM271, PRRG4, CYFIP2, CABP1, ZPLD1, BDNF, PTHLH, PHACTR1, KLHDC8A, LRRK2, PPP2R2B, ZNF516, ANKHD1-EIF4EBP3, SLC44A5, CBR1, STYXL2, GPR158, ZFP2, PDZD2, SIGLEC16, CDC50B, SLC15A3, EFNB2, ACP5, WFDC1, TMEM100, CD69, MLH1, GBP2, BMP5, EPS8, ESRP2, CARD16, OTOL1, SHC2, SLC7A8, OR5AK2, EXOSC8, CBR3, AKAP3, STON1, ACTA2, SORCS1, ERBB4, TRPS1, PTX3, ZNF525, RBPMS, ART5, GSG1, ASXL3, CACNG7, DGKK, GLT8D2, DSE, TAC1, TEX46, UBR1, SIGLEC10, CYSLTR2, IFNG, PTH2, ZFHX4, PALM3, TMEM240, DES, TES, SNAP91, SMTNL1, ERAP2, LRFN5, MYL3, PADI3, ZDBF2, GPC5, ZNF90, NLGN1, ZNF680, SLC1A3, CPM, ABCA9, SAMD9, UCHL3, ZNF709, CDH9, CD274, FAM241A, BHLHE41, NRXN3, TLCD5, EFNB3, SRCIN1, ARL9, KCTD19, ACTN3, GLCCI1, CDH12, ST6GALNAC3, LIN28B, CLIC2, ZNRF2, TSPAN6, PTBP2, PLA2G4A, MST1R, MFNG, SGCE, PARP14, DZIP3, STARD8, CIBAR2, MB, HOXB6, SBK3, SBK1, SMIM17, HOXB9, MYH14, PIP5K1B, KCNJ3, VIL1, FNBP1L, BTN3A2, TPP2, TNS1, SHOC1, NAALAD2, FGB, ITGAV, POU3F2, NFKBIZ, IDO1, ME1, ALPK2, GABRB1, ENO3, CEMIP2, COL9A1, PPFIBP2, GATM, ZNF415, EMILIN3, PIM1, HS3ST3A1, DCP1B, NRROS, TMCC3, PHF11, ICA1, CREB3L1, PXMP4, ARHGAP15, HS2ST1, ZNF732, HEPH, TMC8, SLC6A4, PLPPR5, UACA, MTF2, KCNC1, ARSI, EBF3, STRADB, CNN1, VMO1, FLNC, TRIM48, ARHGAP6, TMTC4, FSD2, UTS2R, LINGO2, GRTP1, SLC7A7, TRIM49C, CDH10, TYROBP, ZFP42, DIO1, LRG1, PRG4, DLG2, PCDH9, CD53, SLC5A5, ZDHHC21, RBM11, COL4A5, FZD3, IGFN1, H2BC21, FLRT2, TRDN, KCNH7, TXNDC16, SLC16A3, P2RY2, TSEN15, PLEKHA5, ZNF568, RUBCNL, TSPAN31, PCYT1B, ATP6V1B1, SDC2, HOXD10, FCGRT, FAR2, SALL2, SLC25A15, TBC1D3E, SPDYC, MUC15, FABP3, ZNF433, FIGNL2, TNKS2, PHGDH, PCID2, SLC35F1, CITED4, XAF1, SIX6, ONECUT2, BTBD8, ZNF423, GPX3, TRIM49, ADGRV1, SLC30A8, TPH2, EPHA3, CD207, PDGFRB, CLMP, NOSTRIN, BTN3A1, ATP6V0D2, FGF14, PDGFRL, MYBPC2, TMEM200C, LXN, SAP30, ANK3, TGFB1I1, FBXO15, WNK3, DST, F8, MAPK8IP2, TCF24, UGT3A2, GAD2, PRAMEF12, HOXB4, NECTIN2, LARP6, S100A3, ZBTB26, LHFPL6, DENND1C, INKA2, TGFB2, CRABP1, GPM6A, SERPINE1, ACHE, DPYD, BMP8B, PDGFRA, BEX3, SNN, SH3RF2, SCHIP1, MAP2K6, CYP4F22, TRIML2, BAALC, CKM, IFITM1, RBM20, ZNF860, IQCJ-SCHIP1, RDH16, F2RL1, S100A1, BATF2, PLPPR4, ZIC1, MTUS1, GIMAP2, IKZF3, SORT1, TRIM49B, COL6A3, CDC16, OBI1, GABARAPL1, LHX8, SYT1, NIPAL4, PBX3, SPRY2, ZEB2, ZNF287, SUCLA2, MYOT, UCHL1, THBS4, SHROOM3, COL8A1, GGACT, UGCG, PHYHIP, CXCL6, SERPINE2, KCNJ16, IL32, NHLRC4, DHRS2, NPM2, LIN28A, CYP1A1, ABHD13, CHRNA9, EN1, MGAT3, AKR1E2, PDE1A, SIGLEC11, AQP9, TFAM, WDFY2, GEM, ENO2, EXO5, ARHGDIB, IRS4, THBS1, IKZF2, FRMD5, RBKS, POU3F3, FUCA2, SEMA6A, CRABP2, FGF23, ADGRB3, FAM167A, TULP2, KCNMB3, ITGA7, CSMD1, ACSL5, NXNL2, CACNG8, ATCAY, MYCBPAP, RIPOR2, SCTR, H3Y2, TAMALIN, CTNNA2, TRPM3, IL4I1, TRO, NRN1, MLLT3, SMIM30, UBAC2, DNAJA3, ESD, CCN6, FBXO27, SIM1, SOX6, ZNF425, C6orf52, HELZ2, DDX60L, OAS1, BBOX1, CETP, PCDH19, TSPO2, ACVR2B, NUGGC, PRSS8, EEIG2, RB1, CLDN8, SIPA1L2, LIF, H2BC11, RGS8, PPP1R1B, ATP1A2, ZSCAN4, GRB7, FGFBP3, CCR10, SLC7A10, SCUBE1, CPA4, NFIA, MAML3, BAIAP2L1, FILIP1L, GRIN3A, DTNA, CAPN6, DDX60, DLC1, PDZRN3, SP110, RINL, PRRT3, CPNE8, RFXAP, FSCN1, DNAH7, DDO, LGR5, PSTPIP2, F3, DCN, PRICKLE1, CLGN, DNAH2, TSPAN12, BMPR1B, PRSS16, BMF, ZER1, SPATA46, PARD6B, CPED1, FRG2C, ATXN7L3B, ADH6, COL5A3, DCLK1, ACY3, GPR174, EPHB3, H2BC9, ATP2A1, MOV10, MTHFD2L, SAMD14, TMEM169, MAB21L1, H2BC8, RTN1, CNTNAP3, RGS17, DCC, ARHGAP29, PSAT1, CCDC116, ERAP1, LAMA1, C16orf86, STK26, TLR3, ZNF429, PLSCR1, MARCKS, SERPINB1, DSG2, MYO15A, CD248, PIK3C2G, HSPB7, CHST4, POU4F1, IQCN, TLCD4, FHDC1, POU3F4, PLCB4, PLSCR4, MOB3B, TECRL, CA14, GLRA3, CEL, FBLN2, CPXM1, FGA, ST8SIA1, RSBN1, CDH2, MAP2, RGS18, GATA5, ABCA4, NKX2-1, TUBA4A, KRT25, TANC1, CXCR6, MSR1, NPL, LRRN3, CALCA, FGF21, FGF20, CYB5R2, PPP1R3A, NDNF, EXPH5, SLIT2, KBTBD3, PCBP3, ENPP1, CAPN12, RBMXL1, LACC1, PITX2, SKAP1, A2M, KIRREL1, TSPEAR, KHDC1L, CSRNP3, NEFH, CLXN, NHSL2, INSM2, KRTAP11-1, IRX3, ZNF519, C14orf39, GALNT8, FHIT, BEND6, MSI1, MLLT11, B2M, TMEM74, IFIT3, LRRTM4, DIPK1B, RCBTB2, KLHL14, S1PR1, HOATZ, GNG8, ZNF320, ADAMTS1, FGL1, SLC18A2, GPX8, CCDC178, ETV7, EPHA7, CKAP2, APELA, LRRC32, ITGA8, DGKB, INHBE, CHN1, PIGZ, ZNF492, ZNF626, GREB1, NTNG1, SOX2, KRTAP19-8, PI15, HAS2, SULT2A1, RTL8B, LTBR, ABCA7, GAREM1, EFHC2, KCNK2, HAPLN3, GPRIN3, USP18, BTBD19, PDZK1, CBLC, ARID3A, CRADD, CEP41, LRP2, GPC6, RFPL4AL1, SH2D2A, ATP1B2, CHODL, GBP5, MAGEH1, BBS10, MGP, EPCAM, SPATA18, C2orf66, NFE2, MDFI, ZNF98, SPMAP2L, C2CD4C, SV2A, SNCG, IGFBP5, CLDN7, LMTK3, PNMA8B, BTG4, PARP8, PCGF5, TIPARP, MCHR1, RPS6KA2, ERV3-1, TM4SF18, ANO9, ADA2, PPP3R2, NR3C1, OSBPL10, ANK2, ZC3H13, SNTG1, PRR16, RGS1, GDAP1, TPD52L1, BMP4, GBP4, TM9SF2, RGS16, ANXA3, PSMB10, AGPAT4, NPR3, FSCN2, ZNF841, CACNA1B, CNNM1, SLC17A6, PGPEP1L, CCDC80, FER1L5, RGS5, MSX1, SOX4, LMO3, CARTPT, GABRA2, CNTNAP2, RHBDL2, MC5R, UNC80, PGBDF, ARX, IRF1, C5, ITGAD, SLC13A4, TBC1D23, GCA, PLAUR, NUDT10, VLDLR, TNMD, ITPRID2, MYEOV, ITGA1, PCCA, CSH1, CCSER1, SLC2A12, QPCT, HRC, CTTNBP2NL, JPH2, SPAG6, FAM43B, RERG, H3Y1, GRHL3, ANKRD30B, MBL2, NOX4, ANKRD24, APLNR, LRRC4B, PALMD, PROSER1, DCDC1, EEF1AKMT1, SYT15, RIMS2, RASIP1, MAT1A, RIGI, MUC19, TMT1B, ZIC4, TSGA10, MAGI3, PPP1R9A, N4BP2L2, INPP4B, NEK9, ZNF726, SIX1, LYRM9, KBTBD7, ATP5PB, PTN, PKDREJ, DIO3, FOXL2, RNLS, TMSB15A, CCDC27, CHST9, GPR84, SLC44A2, SCAND3, RIT2, C1orf162, DBX2, C3orf70, TOGARAM2, CYP1B1, SPX, ZNF493, CCDC120, STARD6, ZNF596, SSBP2, APOL4, AMDHD1, TLCD4-RWDD3, TIMP3, FEZ1, FCGR2A, UTS2B, CRISPLD1, NEGR1, SELENOP, ARHGAP45, ZNF697, ESRRG, IFI35, MMP8, LMO1, TMC6, ANKRD1, CLPSL2, RORB, GABRG2, NTF4, SPTSSB, SVIP, IGF2BP1, KERA, TFEC, ZNF345, ZNF737, TAF11L11, ZNF880, MLIP, FOXG1, S1PR3, PTPRR, ADCY10, TENM1, SLC16A4, SYCP2L, ADM2, ARL10, NAB1, GJD3, COL4A6, PRKCG, ADAMTS3, CLYBL, SPATA1, MYOCOS, PTH1R, FST, TM4SF4, MEIS3, SHC4, GRIP1, SUN3, THSD4, RNF217, RAG1, HIF3A, SLC34A2, ABCA1, PARP10, SERTAD4, AIM2, GBP7, ASB9, SGCZ, RPL10L, NEFL, GDF15, ABCD2, SCN9A, HPSE2, IQCH, MGAT4C, TMED5, PRL, SULF1, RDH10, PRAMEF2, UCP2, GNG11, TMEM170B, SUSD5, NTS, FOLH1, SEMA6D, HOXB7, USHBP1, FTCD, ABCA10, ERICH2, EDARADD, DLGAP1, SERP2, KIAA1217, CD33, ZFPM2, HES1, TRPC4, ITM2B, ARHGAP4, GPR149, SECTM1, HAND1, ZNF432, RAB9B, USP53, RIPOR3, DBT, CNDP1, UBA7, STAT2, ISL1, NMI, LYG2, SHISAL2B, PTGES3L-AARSD1, GFAP, WARS1, CDKL5, DNM1, MYL7, CILP2, TSPAN2, GCNT4, SLC25A13, ZNF91, GSAP, SEC14L5, FADS2, SCN7A, NR6A1, PARM1, H3C2, ZC2HC1C, FCER1A, MAML2, ANGPTL1, FAM110D, CNKSR2, SOX9, HHLA2, TLX3, C19orf81, LGALS2, PCK2, FRMD7, ZNF354C, CD101, MFSD6, TBX10, ADGRL2, SPDYE2, AMPH, LUM, SSU72L2, PTPRD, CTXND2, BCO1, CCDC152, SIX3, EDNRB, MGAT4A, SERPINB9, MYLK3, TGFA, SLC6A15, MRC1, KCNH1, EML5, CPA1, NOS1AP, CCN1, SEMA3E, OVGP1, CD7, TACR3, RFPL4B, SYT16, RXFP1, BICC1, SYT4, RGS7BP, FYN, PLXNC1, SMTNL2, ADAMTS6, GFY, ANXA10, GRIA3, LCP1, TSPAN1, MSRB2, GRIK1, IGSF10, PNMA3, SARS1, IL26, WDR86, PXT1, APOL1, LIPI, MPP4, AGT, DUOX2, AMOTL1, INPP1, PABPC5, FBXO16, TPM1, PURG, TRPV2, KCNK12, DAB2IP, NR1H3, SPP1, ADAMTS5, HCRTR1, KCNJ2, RTN2, P2RX2, APOBEC3H, NFIL3, LAYN, PLAU, PATL2, PRR5L, EFNA5, MAST4, DAND5, GFI1, PTGFRN, CCR3, CCNG2, SLC16A14, GRID2, CELSR2, KCNJ4, SPN, NCCRP1, SUPT20H, SHROOM4, BEND4, FOXL2NB, CLEC4F, MEGF8, IL1RAPL2, MPZL2, CCDC30, TRIM38, C1QTNF6, IFI16, SESN3, C1orf52, RSPO3, SYNE4, TMSB15C, NXPH1, HEATR4, PDCD4, USH2A, WBP2, THNSL2, MYO1H, CHM, ZNF620, H2AC6, F8A1, SYBU, UPP1, ZNF585B, RND3, STX18, CSF1, HOMEZ, DCBLD2, PDLIM5, CAP2, ADM, GPR18, BPGM, CHD9NB, MMP9, PRKN, ZNF521, WWOX, STK24, MFAP2, BRINP3, NYNRIN, NECTIN3, DLK1, IGF1R, LIPK, ADGRA2, PRDM1, TGFBR3, EGF, CD48, HOXB5, LGR4, TSPAN10, MPPED2, IRAG1, ANKRD10, MYRIP, LRRC39, ZNF66, ARLN, TMPRSS15, SSC4D, PRAMEF20, FREM1, SLC7A11, CXCL10, VSNL1, FGF17, FOLR2, ANKRD31, ZNF718, CCDC110, ALG11, GJA5, PRKCH, PCLO, OVCH2, PDGFD, LTF, MT1F, ZNF254, PALLD, EBI3, CASP4, MAP7D2, ROBO2, C16orf96, ISLR, ATXN1, OTOA, ZNF843, SH3BP4, RGS22, ZNF736, ZNF514, CD40, SAMD9L, ADRB1, ZBTB8B, PSRC1, SLC8A2, NWD2, CCRL2, CLCA2, COL9A2, GALNT3, PKD1L2, TMEM35A, FBN2, UNC45B, RAP2A, MS4A15, H4C8, ST6GAL2, SH3BGRL2, PLGRKT, AGAP2, PEG10, RNASE1, C19orf84, TRIM55, CFAP74, PELI1, PWWP3B, ANO3, ARID3B, GPC3, CCR5, FLRT3, TF, ADGRF1, TBX15, EDNRA, ZBBX, SLC8A1, SERPING1, FRMD3, GRIA4, SUSD1, SLF2, FGF18, OTOF, MICU3, CTSF, H2AC16, RSPH14, MACIR, KIF25, RGS13, TEX19, TIGD2, IQGAP2, CRACDL, SYNPO2, APOBEC2, FRMPD2, GLUL, KRTAP7-1, NID2, MSH6, GNG2, RAD21L1, TNNI1, GCNT2, NAV3, GAB2, PYGM, CREBRF, CCDC71L, ACTL8, CNN3, COL6A5, CLDN5, CXXC4, ERP27, IGFBP2, STX7, OR2B6, VCL, CFAP58, IGFL4, SMARCA1, ARHGAP9, MORN3, IRF8, NEO1, DTX3L, MCTP1, OLFML3, ADPRHL1, JAG1, RASAL1, NUAK2, ALOX15, KANK4, PRSS35, CAVIN2, TRDMT1, OPTN, FABP4, GBP1, SLC44A3, ZNF610, OAS2, TRHR, INA, CPA6, FBXO2, RGS3, STX1B, NR2E1, LRRC8C, HPD, RCAN1, CD160, MPZ, FRRS1, ZNF730, NLRC5, TMEM178A, SLITRK4
Column: pone.0318740.s004.xlsx-Downregulated_genes-Gene_ID

Genes (1962): ALPK2, PIM1, HES1, SPP1, KCNA7, S1PR1, ISL1, APOL1, ABCA1, COL1A1, RTP4, CSRNP3, NPEPL1, AGT, AQP9, SOX2, COCH, ZC3H13, RIMS2, SNAI2, LHX8, ERP27, CD24, DLC1, C21orf58, NLGN4X, IFI16, ADAM19, ADGRA2, EFNB2, IRF8, CYSLTR2, RANBP3L, FABP9, FST, FGL1, POU4F1, ACTN3, SLC16A4, DNAJC18, MNAT1, RAB3IP, SOWAHB, ZC2HC1C, IQCN, ELOVL2, SHISAL2B, SBK2, TSPO2, ZNF625, QPCT, NUFIP1, TRIML2, DSG2, USP44, SHC3, XKR7, THNSL2, S1PR3, PARM1, NTSR1, KLK14, MISP, PHTF1, CDH11, CAPG, ZNF709, SCAND3, MT1F, TNIP3, SAMD9L, OLFML1, SLC7A2, LRRC8C, XKR5, AMPH, PPP3R2, PRR16, CLDN6, CA14, PLCH1, PCCA, HOXD8, RBM47, LZTS1, MAGI3, ASIC4, ZNF660, KCNJ2, CYGB, LGALS2, SLC18A2, CIMAP3, LTF, CSH1, ADAMTS9, HOXB5, ANXA9, COL9A2, FSCN1, SPIB, MGAT4C, KLHL5, CSF1, PTGER2, ME1, NAB1, PLAC1, TBX18, FAT3, FZD7, GRIN1, COL26A1, NMNAT2, H3C6, CHRNA9, ERVMER34-1, GCA, H1-3, GBP1, COLEC11, LOX, SESN3, COL1A2, RND3, FSCN2, PDGFD, SPMAP2L, UNC13D, GPD2, HYAL1, HMGB2, FOXC1, RNF144B, GPX8, TMSB15A, SSPN, MARCHF4, MAT1A, GLCCI1, FLG, CREBRF, VAV3, PDGFB, ANXA3, ERAP2, COL6A3, RNASE1, SAA2, NTS, DZIP3, CRYAB, HAPLN1, PYGM, PCYT1B, DYNC1I1, XAF1, TOGARAM2, GJD3, PADI2, SH2D4A, KIF25, SOX6, C19orf81, PAX2, ELMOD1, MDGA2, PBX1, TLCD4, BAALC, RGS7BP, GBP7, FOXL2NB, CCN2, MAML3, RGS13, LATS2, PAX9, SORT1, TPP2, PABPC5, SERTM1, DHRS2, STX1B, ICA1, ATCAY, RCBTB2, PGBDF, SHISA7, ALG11, FMN1, TM4SF18, FGF5, NR1H3, ATXN7L3B, ONECUT2, INHBC, DLK1, UBR1, PNMA8B, TNS1, ANKRD30B, ERV3-1, METTL24, KHDC1, PREX2, RIT2, FAM110D, PPL, PLAG1, NAV3, UCHL1, OVGP1, BHLHE41, DIPK1B, TUBA4A, TPM1, SLC2A10, ERRFI1, CASP4, TMEM74, PTGES3L-AARSD1, NBEA, ARL9, DNAH11, SSU72L2, MRPS31, MMP8, PURG, PELI1, MSX1, FADS2, LRRC32, IL4I1, MOB3B, DDO, BST2, CITED4, SYCP2L, STARD8, EPS8L2, ZDBF2, AIM2, C3orf70, COL6A5, ABHD13, AKAP6, APOBEC3G, ERVV-2, TPH2, USHBP1, DISC1, BOC, FAM43B, PRAMEF12, PARP14, PRKCG, STK24, EXO5, MTF2, BCAN, ARGLU1, ANKHD1-EIF4EBP3, SPATA1, CCR5, OTOA, TNNI1, SLC27A6, SAMD14, KCNE1, RIC3, SUSD5, ZNF630, MAGED2, DACH1, PHF11, PDZK1, RGS3, NHLRC4, GSAP, IQCH, KBTBD7, MFAP2, PDGFRA, SLC7A7, KDM5B, TENM3, ARPP21, CLEC14A, CXXC4, LIPI, MLLT11, ESRRG, ZBTB8B, VCAN, SDC2, CYFIP2, INKA2, EHD2, AQP7, FGF20, SPATA18, LGR4, CBR3, LIF, SGK1, APLF, CYP1B1, NFKBIZ, FES, FBN2, GABARAPL1, STEAP2, LUM, RASSF9, TSPAN12, CYB5A, LAMA2, PRSS16, FREM2, HRC, CCN6, SIX4, FAAH2, GALNT3, MYO1H, TIGD2, NRXN3, PDZD2, RARB, STK26, GRM1, FOXG1, GRIA3, ADRB1, ZFR2, PSMB10, EDNRA, ZNF736, NUDT12, SCG2, CPNE8, MYL3, KCNJ4, LCN15, CRIM1, LPAR6, RAP2A, SCTR, ZNF432, S100A1, ZNF626, ENO3, DCBLD2, CCDC80, SMIM30, LRRTM1, REELD1, SHC4, FRG2C, RTN2, MYH15, UGT3A2, HOGA1, TFEC, SUCLA2, H2BC21, MYO3B, ROBO2, APOLD1, H2AC11, BORA, EFNA5, GALNT6, EPCAM, ZNF66, WBP2, IL32, DACT3, GFAP, CLDN5, CLIP3, ITGA1, GFY, CACNG7, EPB41L3, CEMIP2, ADM, PLP1, ST6GAL2, LINGO2, STYK1, STX18, SEMA3E, DDX60, CFAP74, FRRS1, CLDN7, VAV1, H1-2, ETV1, SMIM17, GPR68, MLLT3, PATL2, CTXND2, QRFPR, SPOCK2, PLSCR1, RNLS, KRT28, MYOCOS, BCO1, GIPC3, FRAT1, HEPH, OTOL1, ADAMTS3, PPFIBP2, ASXL3, MAGEF1, HYCC1, BEX1, H2AC16, RGS4, VCL, ZIC2, TAMALIN, ZNF254, CPA2, SBK1, GEM, PEG10, SERTAD4, ZNF439, MFNG, ARHGAP30, STON1, GPR85, FGF23, ACSL5, COBLL1, SAP30, PPP1R3C, PDZRN4, IL26, LRRC49, PPP1R3A, OSTN, IKZF2, NPM2, NEK9, VWA2, TF, RIPOR2, UPP1, GREB1, SYT10, TSPEAR, DBT, ZNF835, CHRDL1, INSM2, ANKRD10, HOXB9, MGAT4A, MGAT3, SLITRK4, SAXO6, MPP4, GCNT1, MYRIP, GDAP1, KRTAP19-8, COL4A6, PTHLH, ZNF532, NWD2, NES, SALL2, LOXL4, CNTNAP3B, TAC1, FGB, SMTNL1, N4BP2L1, ZNF880, ZDHHC21, SMARCA1, LYG2, PNMA3, STRADB, COL4A5, TLR3, WDR25, PTH2, ARID3A, CNN1, FCHO1, ARMCX2, CFAP58, SIGLEC11, ARHGAP28, MAP2K6, NYAP1, ENOX1, ARMCX4, LAMA1, NEO1, KLHDC8A, H3Y2, TMEM108, HPSE2, TLE4, TES, NRROS, MYO15A, SERPINE1, COL8A1, TRPM3, ZNF485, SIPA1L2, UBA7, GPR149, SBK3, RFLNA, CRB1, DSC1, ZNF528, VGF, PRDM1, UCP2, MAST4, SLC7A8, CKM, GPM6A, DSPP, RPS6KA2, SH2D2A, EML5, BMF, CHM, NTNG1, MCAM, RFC3, DNAH2, PADI3, ZNF514, MEF2C, DCN, F8, MBP, HAND1, CDH2, CA2, SH3RF2, PRTFDC1, GABRG2, DMD, CASP5, KLHL32, IGSF10, SLC17A6, SYT15, FLRT2, FIGNL2, PRMT6, PRG4, ADAMTS5, USP18, LYRM9, LHFPL6, CBX5, CASZ1, GABRA2, CD53, FGF14, P2RY1, CCDC30, RHOH, THSD4, SULF1, KCNJ3, POU3F3, GNA14, SPATA17, FLNC, JPH2, STARD6, FEZ1, CLIC2, TGFBR3, CNTN4, H3Y1, RASGRF2, CD207, NXNL2, SLC8A2, HS3ST3A1, APH1B, HELZ2, MICU3, AMDHD1, RERGL, TMEM200C, TRPM2, PRAMEF20, GPR174, VWA8, DSC2, OLFML3, PSD3, SCHIP1, IGF2BP1, F2RL1, KYAT3, SLC6A20, CYP4F22, SHC2, CTSF, FGA, GLT8D2, LRRK2, NECTIN4, TMEM126B, PHGDH, CD160, ESD, AGAP2, FRY, POF1B, P2RY2, IFITM1, PLA2G4A, ARHGDIB, ADGRE1, GLT1D1, TMC6, SECTM1, SLC5A5, PRCD, WFDC1, SCN2A, CREB3L1, MAP7D2, NFIA, KIAA1217, GALNT13, KLLN, FRMD7, PRAMEF2, MLIP, PALMD, CLCA2, PRDM8, TRPA1, OR2B6, PDGFRL, ZNF726, NEDD9, ANK2, CNKSR2, ST8SIA1, USP53, SLC2A12, ARHGAP4, TUBB2B, SLC44A5, TSPAN10, STRA6, IGFL4, FUT1, KLHDC7A, PI15, IL21R, ITM2B, CLEC4F, TAF11L12, ZNF701, ATP1B2, SLC44A3, DUOX2, GBP4, SLC38A11, PITX2, ATRNL1, FAM163A, ZNF117, AKAP3, FBXO39, P2RX3, ZNF320, SLC35F1, ABCA7, ZNF610, DAB2IP, A2M, NUGGC, ANTXR2, GRID2, FOXP3, TMC8, PRRX1, RGS5, SIM1, DENND1C, GCNT4, CNTN1, ADH6, CDKL5, NAALAD2, CD248, STXBP5L, FCER1A, CDH19, ZNF714, SYBU, PCK2, BTN3A2, CHN1, FCGR2A, FRZB, ENO2, HIF3A, BMP4, CNDP1, TDRD1, DISP2, GPR161, EN1, GRIP1, ADAM12, ZNF516, MYCBPAP, APC2, SYT16, SERPING1, DSG3, BAIAP2L1, TRIM49B, TRIM56, ITGAD, HOXD9, STAT2, SPRED3, SARS1, EEIG2, GPR158, PRR5L, ZNF585B, RBPMS, CNN3, DLGAP1, ZNF273, UNC45B, MPZL2, ADAMTS6, TAC3, ELAVL2, PARP9, ENKUR, CXCL6, NTRK3, SERPINE2, MARCKS, ZNF492, ACP5, INHBE, NID2, PTPRO, NOVA2, ZNF138, RBP2, ITGA8, BORCS8-MEF2B, PLEKHA5, EFNB3, ZNF354C, C1orf21, RASGEF1B, F2RL2, NRAS, ZFP69, EGLN3, ALG10B, GRIN2D, DIO3, PP2D1, SNCG, H2BC8, PDLIM5, C16orf89, ZDHHC2, FAM241A, IFNG, DLG1, DACT1, SHOC1, C1orf226, ZNF730, PLOD2, ABCA5, PROSER1, GUCY1A2, ABCD3, NXPH1, LMO4, B3GALT1, C5, ALOX15, C1orf198, LMO1, SHROOM3, ADGRG1, ZNF141, NUPR1, EDARADD, DTX3L, SEZ6, CLDN17, GSG1, ZNF614, NKX2-1, BTG4, FILIP1L, GADD45A, GPC5, SERPINB9, JAG1, PARP8, SAMD10, HS2ST1, PWWP3B, TMEM240, H2BC6, BBOX1, GRIK2, SPARC, CACNA1C, JUP, PLAAT4, ZNF415, ACTG2, CARTPT, LGALS3BP, DIO1, CLPSL2, POU3F2, CD33, IL1RAPL2, HMGA2, GABRP, GATM, PSTPIP2, NPR3, CNTNAP3, SLC25A15, KBTBD3, BMPER, GPALPP1, TRIM55, FGD2, HRH3, ATP6V1B1, VIL1, WNK3, TRDN, GNPNAT1, RIGI, FYN, AMOTL1, ATF3, RFPL4B, ISLR, LRRTM4, DPYS, TGFB2, ZNF493, SUSD1, SLF2, KCNC1, ITGA4, IKZF3, N4BP2L2, LRP1B, GBP5, FIBIN, SEC14L5, POSTN, ESRP2, SNTG1, ADGRV1, IFIH1, VANGL2, ERICH2, L1TD1, ENPP1, FGF21, SVIP, HOXB4, MACIR, DNAH7, CNKSR1, PRSS35, ARHGAP29, HS3ST5, ALX1, ZFP82, ZNF91, MCHR1, MMP9, RGL1, PTPRD, ZNF681, CALD1, TMT1A, PLSCR4, MEIS3, RTL9, TMEM47, TGFB1I1, LNX1, EGF, PLAU, SULT2A1, DCP1B, RDH16, F8A1, FRAS1, KCTD19, RDH10, GIMAP4, SPX, GCNT2, SHISA3, GNG11, RB1, NKX3-2, MGP, C1orf162, FHIT, ARX, THBS4, SUCNR1, DBX2, KERA, NPAS4, PLXNC1, S100A3, SPDYE2, CHST9, RPL3L, H3C2, LRRC39, MYBPC2, NYNRIN, PDE1A, GPC6, RTBDN, RYR1, ELAVL3, KLF5, BFSP1, ABCC6, VLDLR, ADM2, ZNF525, EBI3, SKAP1, CPA6, TMEM178A, VEPH1, SLC5A12, SAA1, ARID3B, KCTD16, NMI, TMEM169, IFIT3, RUFY4, HPD, DLG2, HAND2, ZNF732, PRTG, SPMIP3, PPP1R1C, RGS18, TRPS1, GRTP1, MZT1, SLC7A3, P2RX2, FOLH1, STYXL2, BRINP3, PCBP3, MSH6, PHLDA1, CASP1, INPP5D, HOXB6, FBXO16, ADA2, EXOSC8, DISP1, MMRN2, CCDC160, ARHGAP15, SLC9D1, TUG1, TSPYL4, DIPK2A, B2M, H2BC17, ITPRID2, SYT4, USP51, GABRA4, PGPEP1L, ZER1, RSPO3, TRIM6, CCNA1, VMO1, CDC50B, ANKRD24, IRX5, CALCB, USH2A, CBR1, SIX6, RIN2, TJP3, IRX3, SLC16A3, DES, HGD, H3C8, APOL6, BICC1, ABCA4, CCDC85A, TGFA, MUC19, EPM2AIP1, ZNF841, COL25A1, RXFP1, TFAM, HHLA2, COL9A1, SGCZ, TULP2, SLC25A13, HOXD10, LIN28A, DGKB, NTRK1, NLRC5, NGFR, TRIM22, ABCA6, IGFBP2, RGS22, NOSTRIN, ZNF345, FGFBP3, CDK6, C1orf54, PDZRN3, KHDRBS2, SYN3, H4C8, SCUBE1, RGS2, RAD21L1, ADAMTS20, NECTIN2, UTRN, PARD6B, NECTIN3, VSNL1, ITGAV, TNMD, HTATIP2, UBE2L6, TEX46, GBP3, CLN5, NR2E1, PARP10, MMRN1, MRC1, CRABP2, LRFN5, LRG1, RDH5, LAYN, PIGZ, UFM1, SYT1, ARSI, MAB21L1, RPA4, ACTL8, MDGA1, FBXO48, XCR1, MUC15, PRKCH, RIPOR3, ULK1, SNX7, CD48, CABP1, RFPL4A, PKD1L2, RGS16, CDH6, KCNN3, SMTNL2, HMCN1, LMO3, MAGEH1, FRMD6, SPRY2, CEACAM1, RBM11, SVIL, ACTA2, ATP1A2, OR10AD1, PTX3, RADX, THSD7B, RGS17, ETS1, KCND2, TSPAN2, RAB9B, AMOT, SYT15B, LRGUK, CDH9, CXCR4, YPEL4, APOBEC2, PIBF1, ZNF90, CPZ, FSIP2, TSGA10, PKDREJ, PTBP2, SP9, CHODL, BDNF, KCNJ16, GPHA2, ACHE, TMED5, DTX3, ADGRF1, STX7, C16orf96, PDGFRB, NLGN4Y, EPHB3, RBKS, ST3GAL6, OAS2, MPPED2, GPR84, NELL1, MBL2, SESN2, SMIM10L2A, DIS3, DTNA, TRHDE, THRB, TLCD4-RWDD3, BTN3A3, LBX1, MYOF, TLR4, CLXN, MEST, TXNDC16, UBAC2, MYH14, BCL6, IGFBP5, FOLR2, TPD52L1, SLC7A11, CDCA7L, TBX15, RSPO2, SOCS3, ZFPM2, DLX5, INPP1, APOL4, GPRIN3, F2R, APLNR, EPAS1, TCF24, COL9A3, HOXD3, NPL, EPHA7, UNC80, H2BC11, TWIST1, C6orf52, CCDC110, SEMA6D, CPA1, CXCR2, CELSR2, RNF217, BCAS1, TMPRSS15, NEFL, EBF2, POU3F4, NRK, CSMD1, GAD1, KRTAP7-1, PTGFRN, SIX3, SH3BP4, CTNNA2, CCSER1, FREM1, ZNF98, NUAK2, CRISPLD1, SELENBP1, ANO3, IGF1R, PSRC1, CCDC178, QPRT, BBS10, FBLIM1, TRAM1L1, TBC1D8B, THBS1, MOXD1, PXT1, SPDYC, NOX4, NFE2, RBMXL1, PCDH15, MED4, ESPN, CKAP2, SLC15A3, H2AC6, CNNM1, MAOA, LMTK3, LIN28B, EFHC2, NR6A1, TENM1, LCP1, LRTOMT, TNFSF10, TMEM37, SYNE4, SOX5, OPTN, CXCR6, MYOT, SH3BGRL2, NHSL2, ERAP1, ITGA11, COL2A1, HDAC9, CCDC71L, ZIC4, CYP4F11, OLFM3, UGGT2, XIRP2, CILP2, CACNA1G, GRIA4, HNF4G, APELA, RGS1, SLC44A2, ANKRD1, UACA, PBX3, COLGALT2, BMPR1B, GALNT8, FAM229B, EHHADH, SLC30A8, TSPAN6, OR5AK2, PDE11A, HMGN5, TRIM9, ACVR2B, ZEB2, MAPK10, MTHFD2L, APOE, PROB1, CD274, RINL, FAM167A, RNF180, ANGPTL1, CCDC144A, APOBEC3H, EPDR1, KCTD14, C14orf39, ARL4C, IGFN1, PCID2, SP100, OTOF, NLGN1, FGF18, ITGA2, SPAG17, KCNK2, COL5A3, MBNL3, ALDH1A2, IRS4, ANXA10, LRP2, RASGRP1, SNN, TNIK, MEGF6, MST1R, RNASEL, NRP1, MLH1, JPH4, SHOX2, SUPT20H, IFITM3, TMEM35A, SSC4D, ZFP2, SLC13A4, GBP2, INSIG2, CCDC116, FER1L5, CTTNBP2NL, TLX3, GFI1, TNS3, UTS2B, SYNPO2, PTPRR, SLIT2, LIPK, C2orf66, MYL7, H2BC12, CRACDL, RSBN1, ZBTB26, LRRC4B, GRB7, FLRT3, EPHA3, SLC44A1, EMILIN3, PMP2, KCNH1, SLC7A1, EEF1AKMT1, RSPH14, FABP3, H2BC9, TP53INP1, DPYD, SH2D3C, DST, PALLD, ALPG, CD7, ZSCAN10, SLC8A1, ETV7, PAN3, SSTR2, CACNA1A, RUNX2, ACY3, PRSS8, TLCD5, SRCIN1, EDNRB, PHOX2B, HSPB7, FERMT2, SELENOP, IGDCC3, SLC6A4, DPYSL5, TMEM266, ZNF425, TRIM71, SEMA6A, LARP6, CDH7, KCNMB3, PLPPR5, GJA5, APOL3, RUNX1, ALX4, CYP1A1, CLMP, SGCE, C2orf15, BEND6, RND1, GABRB2, SV2A, KCNH7, CPXM1, ABCA10, CCDC194, ZIC1, ZSWIM2, MX1, LMOD1, ADGRB3, MYLK4, ART5, CD40, CPQ, HCRTR1, TRPV2, IRF9, FTCD, SLC7A10, BATF2, RFXAP, SIGLEC16, ZNF423, SORCS1, TIPARP, RHBDL2, FGG, TSEN15, PPM1K, FNDC5, SLC34A2, SERP2, SP110, DCLK1, FHDC1, C1orf52, MCTP1, GAREM1, C1S, F3, PPM1L, IRF1, LRRN3, C19orf84, HOXB7, RASL10A, STARD13, ZNF433, LMNB1, TSKS, CPA4, GAB2, GTF2B, JMJD1C, TMEM100, LAMA4, FZD3, MARK1, NFIL3, ZBBX, NOS1AP, SPAG6, FAM167B, ELAPOR1, AGPAT4, KCNMA1, IZUMO3, MYEOV, ZFHX4, BTBD19, FRMD3, ITGA7, CPED1, TRIM38, ZNF737, ACSF2, CD69, FGF17, CHAC1, PCDH9, IL7, GRB14, ABCA9, PALM3, CDH12, CCDC120, CALCA, TM4SF1, BMP15, STC2, SPARCL1, ATP5PB, ARHGAP45, FSD2, FOXN4, ZNF620, DDIT4, KHDC1L, OAS1, BLACAT1, MYO5C, SRPX2, CAPS2, EPS8, ZSCAN4, KCNMB4, CP, TMTC2, CAVIN2, RTL8B, CLTRN, FOXL2, FRMPD2, CCN1, SOX9, ZNF429, NUDT15, LRRN2, GPX3, CACNG8, ATP2A1, IL15, TM4SF4, RORB, DNAI3, SERPINB1, MORN3, CTTNBP2, SAMD9, TIMP3, RNF128, WWOX, SIKE1, ATP6V0D2, TBX10, RBP1, LACC1, CCR10, MYLK3, CYB5R2, LDB3, MGST2, ASB9, CLGN, PDE3A, IL12RB1, COLEC12, SP140L, NIPAL1, TCN2, STAT1, RERG, GNG2, TBC1D23, ZNF697, DHRS3, TMT1B, DRC1, VPS36, TMCC3, SEMA3A, ZNF326, NRN1, DIRAS3, GOLGA8S, IMPG2, TNKS2, RBM43, RTN1, NTF4, ZNF462, GGACT, GLRA3, POTEC, GLUL, SCN1A, CCRL2, RGS8, DOCK10, OVCH2, ZNF287, A1CF, INPP4B, SLITRK6, IDO1, GASK1A, KANK4, BMP5, SLC24A2, PLGRKT, PLCB4, CDH10, MEGF8, SNAP91, CPM, FBXO2, GRHL3, ACOX2, FOLR1, MSRB2, ZNF568, RPS6KA6, RPL10L, PSAT1, ARHGAP9, NRXN1, PCGF5, MFSD6, C1QTNF6, EBF3, CAP2, NETO1, TRO, PXMP4, CDC16, RBM24, CCR3, ITGA5, EDIL3, ELF3, DLX6, TRANK1, CACNG6, ATXN1, TYROBP, SLC13A3, LXN, GABRA1, OBI1, CAV1, PAIP2B, IGSF1, BEX3, GPC3, AKR1E2, PRRT3, PLAUR, SPN, ZNF738, GRIP2, MYMX, ARHGAP6, FABP4, GDNF, SCRG1, CCNG2, IRAG1, GBE1, PIK3C2G, ATP11B, TECRL, MIOX, CBLC, NUDT10, RASGRP2, LRRC8B, TMTC4, H3C7, SPTSSB, SLC1A3, RBM20, MAGEA11, MAML2, CER1, ABCG1, ASS1, HOXB8, BTBD8, PHYHIP, HFM1, HIF1A, ZNF385D, GNG8, ADAMTS1, CCDC152, ZNF680, HAS2, TRIM64B, MAB21L2, TAF11L11, HAPLN3, ANKRD31, HGF, WARS1, PDLIM3, CEP41, CACNA1B, DSE, ADCY10, GABRB1, TRDMT1, PLEKHH2, BEND4, SCIN, TMEM170B, CXCL10, SLC16A14, TNC, DNM1, UCHL3, GRIN3A, ZSCAN30, ADGRL2, PPP1R9A, KRABD2, RNF103-CHMP3, BPGM, FBN3, CETP, TSPAN31, MSR1, RWDD3, SPATA46, ZFP42, ST6GALNAC3, GAL3ST1, PCTP, MKRN3, INA, TMSB15B, SNCA, UTS2R, SCN3A, HHIP, SIGLEC10, SCN7A, L3MBTL4, RIOX1, RGS21, EXPH5, TEX11, TRIM48, KLHL14, MTUS1, STX3, PRRG4, FANK1, RASIP1, DNAH6, LIX1, MC5R, MS4A15, MDFI, GAD2, ANO9, CNTNAP2, DGKK, BMP8B, GATA5, GRIK1, ZNRF2, TANC1, CIBAR2, CD101, PLPPR4, GVQW3, KIRREL1, CDKN1A, PCLO, TBC1D3E, HEATR4, RCAN1, TMTC1, MB, CAPN12, COL6A6, SUN3, TSC22D1, ACOT12, TM9SF2, MSI1, MAP1LC3A, CRABP1, PIK3CG, TRHR, SCN11A, SSBP2, FAM120B, FNBP1L, JPH1, SORL1, TCF7L1, TRIM43, ZNF860, EPHA5, RHOU, FRMD5, CASP12, RALGPS2, PRKN, KRT222, RAG1, FBXO27, SAP18, ADPRHL1, PPP2R2B, C2CD4C, BTN3A1, PCM1, ARL10, ALDH3A1, NEGR1, CRADD, TRIM49, HOATZ, DDAH1, HLA-B, TFPI2, IQGAP2, ANK3, SLC25A24, EYA1, NR3C1, LTBR, ZNF596, NCCRP1, ZNF521, CEL, GIP, KRTAP11-1, CSGALNACT1, MPZ, CLDN8, DHRS12, CHAD, TACR3, OSBPL10, BACH2, ZPLD1, KYNU, TSPAN1, MFGE8, DCDC1, MOV10, HOXD4, PTH1R, FZD2, NELL2, NDNF, ERBB4, PIP5K1B, KCNS1, C16orf86, MME, IRX6, SOX4, NR5A2, ABCD2, NPY1R, ZNF843, TMEM271, DEPDC7, CLYBL, IFI35, DLG3, KBTBD6, RFPL4AL1, FAR2, ZNF519, DDX60L, GIMAP2, TEX19, HOMEZ, PTN, PDCD4, DNAJA3, TRPC4, PHACTR1, NIPAL4, MAP2, DAND5, CCDC33, SLC6A15, TRIM49C, PPP1R1B, UNC5C, PRL, MAPK8IP2, TAGLN, LGR5, CARD16, RNF43, SCN9A, GDF15, ADD3, BCAS3, RASAL1, RUBCNL, DCC, NEFH, UBQLNL, PRICKLE1, CCDC27, CAPN6, WDFY2, SMARCA2, EYA4, PCDH11X, SHROOM4, SERPINI1, ARLN, FBXO15, SIX1, CGREF1, ITM2A, FUCA2, FCGRT, TCIM, CHST4, LRRC55, UGCG, ZNF883, KCNK12, ANO5, WDR86, GPR18, CCR1, CNTN6, NLRP4, PCDH19, FBLN2, ZNF718, KRT25
Column: pone.0318740.s004.xlsx-Downregulated_genes-Gene_Name

Paper: PMC11892817 (part 2 of 3)
